Source: Rummagene, which extracts columns of genes from supplementary tables. Genes are given as human symbols even where the study used another organism, and not in the table's order.

Genes (5): RPL22, ACTB, RPS29, CLTC, DNM2
Column: pntd.0001410.pdf-2-Gene_symbol

Paper: PMC3226553
